Paper: PMC10837073
Source: Rummagene, which extracts columns of genes from supplementary tables. Genes are given as human symbols even where the study used another organism, and not in the table's order.

Column: 41388_2023_2900_MOESM7_ESM.xlsx-Figure1_CNV-gene
Genes (9): NRAS, CDKN2A, CDKN2B, BRAF, RB1, CDK4, CDK6, CCND1, NF1

Column: 41388_2023_2900_MOESM7_ESM.xlsx-SupplementaryFigure4D_CNV-gene
Genes (12): CCND2, BRAF, AKT1, FGFR3, CDK6, FGFR2, NRAS, ERBB4, CDK4, CCND1, RB1, FGFR4

Column: 41388_2023_2900_MOESM7_ESM.xlsx-SupplementaryFigure4D_mutation-Gene_refGene
Genes (5): BRAF, CDK6, FGFR4, ERBB4, FGFR3
